Paper: PMC7045056
Gene lists read by software from the paper's tables and supplementary files (Rummagene). Names were converted to human gene symbols, whatever the organism studied; row order is not kept.

Column: fcimb-10-00042.nxml--Unnamed_1
Caption: non-coding RNAs such as transfer RNA and piRNA were most pronounced in most organs (**Table 3**)  Top 10 differentially expressed up-regulated (A) and down-regulated (B) gene transcripts in large organs from patients with meningococcal septic shock vs. controlsGene symbolMT1ATNFAIP3CCL2CSF3SERPINE1MT1LSAT1MT1JPHAMPNPPBIL1RL1CXCL8PLA2G2A
Genes (11): CCL2, CSF3, CXCL8, HAMP, IL33R, MT1A, NPPB, PLA2G2A, SAT1, SERPINE1, TNFAIP3
